Gene lists read by software from the paper's tables and supplementary files (Rummagene). Names were converted to human gene symbols, whatever the organism studied; row order is not kept.

Genes (10): BTLA CCR4 CCR6 CCR7 CD160 CXCR3 IL7R ITGAE KLRB1 LAG3
Column: jciinsight-10-184544-s206.pdf-17-Unnamed_0

Genes (16): CCR4 CCR6 CD4 CXCR3 ENTPD1 FOXP3 GATA3 IL10 IL17A IL22 IL4 IL7R KLRB1 PTPRC TBX21 TNF
Column: jciinsight-10-184544-s206.pdf-36-TCR_γ_δ

Genes (21): CCL17 CCL2 CCL20 CCL5 CXCL1 CXCL10 CXCL11 CXCL5 CXCL9 IL10 IL13 IL17A IL17F IL2 IL22 IL4 IL5 IL6 IL9 RPGRIP1L TNF
Column: jciinsight-10-184544-s208.xlsx-3A-relative_change_compared_to_BL

Paper: PMC12016935
